Gene lists read by software from the paper's tables and supplementary files (Rummagene). Names were converted to human gene symbols, whatever the organism studied; row order is not kept.

Genes (10): WNT3 FAM162B CCL26 PTRHD1 CPAP PLEKHM1 RNF17 MIGA1 CENPO ARHGAP27
Column: NIHMS1913134-supplement-Index.pdf-9-GENE

Paper: PMC10859168
